Gene lists read by software from the paper's tables and supplementary files (Rummagene). Names were converted to human gene symbols, whatever the organism studied; row order is not kept.

Genes (8): MMP13 TRAP MMP3 TNFSF11 CTSK GAPDH IL6 TNFRSF11B
Column: ijbsv15p0058.nxml--Name
Caption: CA, USA according to the manufacturer's protocol. Real-time RT-PCR was performed as described previously 4**1**  Sequences of primers employed for RT-PCR. RT-PCR primers used with their name, orientation (S, sense; AS, antisense), sequence, annealing temperature (Tm), and length of amplicon (bp)RANKLReverseOPGCTSKTRAPIL-1αIL-1βIL-6IL-8MMP-3MMP-13GAPDH

Paper: PMC6329928
